Paper: PMC13703006
Gene lists read by software from the paper's tables and supplementary files (Rummagene). Names were converted to human gene symbols, whatever the organism studied; row order is not kept.

Column: v1.xml-Table_1-Gene
Genes (7): BIN1, CLU, CR1, PICALM, SORL1, TOMM40, VDR
